Source: Rummagene, which extracts columns of genes from supplementary tables. Genes are given as human symbols even where the study used another organism, and not in the table's order.

Genes (14): PAPLN, KCNIP4, RHEB, IL7, CTNNA3, GDA, SORBS1, ABI3BP, B3GALT5, ARFGEF3, NUGGC, GFRA1, TMEM138, PRKCE
Column: 41065_2020_144_MOESM1_ESM.docx-1-Gene
Caption: The suggestive SNPs with significant threshold at p < 0.00**1**  Additional file 1: Table S1. Primer sequences used for genotyping along with melting temperature and amplicon base pairs. Table S2. List of suggestive significant SNPs chosen from a review of 10 year study for re-testing in the present study. Table S3. Distribution of genotypes, allele frequencies and HW test of significance among cases and controls of the 16 selected SNPs in the present study. Table S4. Network pathway percentage contribution of different default parameters of the figure S1. Figure S1. Pathway network analysis of 6 significant genes of the present study along with candidate genes of different known pathways of suicide behaviour. Default settings used for creation of network are as described in Table S4

Paper: PMC7368720
